Source: Rummagene, which extracts columns of genes from supplementary tables. Genes are given as human symbols even where the study used another organism, and not in the table's order.

Genes (92): ILF2 DDX20 ZC3H11A DHX58 R3HCC1 ABCF1 EXOSC4 PATL1 C8orf88 DEK STAU1 APTX NUMB XAB2 PHF6 UHRF1 APEX1 PDIA5 MAVS DHX36 PRMT1 TAOK2 ZNFX1 MKRN2 MSI2 ELAVL1 CMTR1 BANF1 DDX1 ANGEL2 TOP1 RBM14 RACK1 RSL1D1 IFI27 DDX42 STAT1 TSEN2 XRN1 PARP1 TSLIG3B RBMS2 KHDRBS1 PARP2 MOV10 ZC3H15 ERI3 TOE1 NTPCR EEA1 EXOSC2 ADARB1 ZNF207 RBMS1 CDKN2AIP ASCC1 VRK1 ZNF346 ABCF3 YTHDC2 SMARCA5 QKI ILF3 STRBP ZC3HAV1 EIF2S1 ZNF385A PYHIN1 DTYMK NUDT16 LRRC59 CHAF1B DDX41 PARP12 ZFP91 EIF2S3 ADAR CMTR2 CHAF1A LARP1 TAOK3 DHX9 TAOK1 SYNCRIP CSDE1 ISY1 MNDA KIF2A PDAP1 AQR CAPRIN1 N4BP2
Column: 41467_2021_27192_MOESM13_ESM.xlsx-Human-Unnamed_0
Caption: and the positive control STAT1 were selected using the GPP sgRNA designer119 (Supplementary Data **10**)  Supplementary Data 10

Genes (2143): RMI1 OAS2 FUBP3 TXNDC5 CTNNA1 XAB2 PFKL GSDMA R3HCC1 VTA1 ARHGEF2 RPL36 ERAP1 SLC3A2 PAPOLA UBA2 GSPT1 SORD NIPSNAP1 ATAD3B CAMK1 NUP160 PC CORO1C MAP4 RPS15A MYD88 COPB2 ATP6V0D1 QKI NCBP2 DLAT LSM8 H1-10 HNRNPH3 GFUS MRPL4 LGALS3BP RFC3 ACTR1A SPART RPL14 UTS2 ZNF326 FLYWCH1 ERLIN2 MYO5A NUDC NIFK CCT6A RPL27A CARM1 ALYREF PTMA ERP29 SF3B3 DCPS ALDH2 FAF1 VPS4B RNH1 ZNF740 GSTM1 MMS22L HNRNPA3 MRPL21 YY1 ILF2 UBQLN1 TMED4 UCHL5 NDRG3 MRPL2 DDX41 SLC25A11 XPNPEP1 TENT4B SCAF8 SLIRP TCP1 POF1B CNDP2 VPS35 IARS2 GAPDHS TMEM43 MTCL2 RPS8 PPP6R1 CIRBP PDAP1 CORO1A EEF1D ACAA1 HSPA5 GPATCH4 NUBP1 HMBOX1 NLN SIGMAR1 JUND BAG4 PRPF8 PLCG1 EIF5B CDKN2AIP TUBB PRMT5 BAIAP2 PWP1 ARL6IP5 SRP19 MRPL52 PMPCA VPS35L SMC4 NFYC TBC1D10B ILK STT3B MYEF2 QPRT EIF2A NSFL1C UBR7 KPNA3 ATIC MRPS35 ACO1 CTSC IPO4 CASP14 DNAJA2 NCAPH UBAP2L KTI12 RPL37A INPP5D GRB2 LETM1 PFDN1 UHRF1 PSMA3 INPP1 CTSS CRKL NSUN2 SYNE2 SRSF9 CHORDC1 SPC25 GTF2F1 HMOX2 CUL5 SMAP1 NIPSNAP3A PCYOX1L TGM1 MSN ZNF24 VILL MYO1F NT5DC2 PDCD4 ATP6V1E1 CSTA ATP5F1A NPLOC4 BUB3 AKAP8 TOMM34 BLMH MRPS25 MNDA UPF2 PDLIM1 RSRC2 RPS24 CDC37 CHD1L KHDRBS1 CTNND1 COPG1 RBM8A ISG20L2 CRCP CPSF6 EXOSC6 RPLP2 P4HB TFAM MRPL42 COG7 DYNC1H1 YWHAQ HSPA9 ABCF1 CTNNBL1 SOD1 APOBEC3F RPL19 PCF11 PNN SAE1 MEFV S100A11 NACA MRPL18 AHSA1 AP2A1 UBE4B NSDHL BPNT2 MECP2 USF2 TIA1 METTL13 PXK CAT LARP1B PSMC1 RPL27 G6PD LDHA LDB1 VPS13A ARRB1 TWF1 SUN2 TSLIG3A MRPL11 AZU1 ABCE1 PGD EIF4G3 TMSB4X ATG4B SMG9 HNRNPM ZNF830 IDH3A ACADVL MRPS23 C1orf35 PABPC4 COX5A BATF3 YTHDF2 CAPG HSPH1 USF1 UBA1 SREBF2 HNRNPD ZC3H11A RBPJ POLDIP3 UBASH3B GGACT SH3BP1 DDB2 LSM14A RNASET2 RPUSD3 POP1 PSMC2 SS18L2 MDH1 RPL6 F13A1 ARL6IP4 SNRNP27 C18orf21 BEND4 SRRM2 XRN1 ARHGAP15 ASCC3 EDF1 GFM1 SSB CDC73 NEIL3 RPL26 CPNE2 SMARCA2 HYOU1 TST XPC POLE3 GGH HSP90B1 PLIN3 PRKCSH DDX54 ZRANB1 PRMT1 EHD4 H2AC21 CKB NIT2 MRPS22 POLD3 CROCC RPIA ENO1 MSH3 ALDH9A1 PCCA PRDX1 UBA7 ANP32B XAGE1A PHF21A ACTR3 SRI HOXA10 VIM INIP SEC13 YARS2 ANP32E HP1BP3 LRRC47 RTCA PLRG1 DAXX RAB2A NELFB CYB5R3 DDX60L SH3GL1 LSM4 ASCC2 GEMIN4 TRIM14 LRRD1 CNOT12 FEN1 TPD52 AHCY SMARCD1 DHX29 STRBP PAFAH1B2 ZNHIT6 YLPM1 SACM1L TRAM1 THRAP3 DHX36 EXOSC10 NUMB LASP1 TPI1 NCOA5 POLR1E AUP1 RDH11 CNOT7 CNTRL ATP2A2 TUBA1C LARP1 KIF22 SNRNP70 CAB39 BUD23 LAP3 N4BP2 XPO5 CNN2 ERO1A PAF1 ZGPAT YTHDC2 TUBB4A RECQL PGP GAR1 RPP25 UBTF MORF4L1 ZC3HC1 RPS23 ERI1 PPP1R12A SGPL1 NFKB1 SRGAP3 ZGRF1 DRAP1 USP10 GTSE1 PTGES2 TRPS1 POLR2A WNK1 EIF3M SERPINH1 H1-5 CTSD NMT1 KIF2A APOBEC3G ACADM FAH ANXA5 AZGP1 RPS2 LIPT1 MGME1 SCP2 AK2 PIK3C3 GADD45GIP1 TRMT6 KRT2 RFC2 CMTR2 PRKCD TRA2B PPP6R3 LMF2 PSME1 MEPCE ARHGDIB GNPAT ZNFX1 PARN RPL28 PTK2B VPS26A HAT1 RBM6 PRPF40A MLEC BRIP1 GEMIN5 CCDC124 RRM1 SUPT6H ANXA6 MYH9 PEF1 CCDC47 RPL10A THYN1 NKRF PRPF38A SRPK1 ADH5 NCBP3 GPN3 SRSF6 WDR76 TRMT10C EEA1 SEC63 RCC2 RPA1 BBS9 TUFM LUZP1 HNRNPA0 DIMT1 PLEK HMG20A ATP6V1B2 SDCBP ATF1 TFCP2 KHSRP FSAF1 GNAI2 PCLAF SNRPA1 CHAF1A NOP9 TRAF2 MDN1 INTS3 DNAJC2 RPLP1 PPP4R3A EMC1 TOP1 MSI2 MRPL50 DTYMK EIF4H SMC2 HUWE1 TOR1AIP1 SCFD1 DSG1 MAD2L1 ATP6V1A TDRD7 ACYP1 RPL23 RAB11B GPI AP1B1 FERMT3 DBI PNPT1 ACTB FBL RPL11 CDC5L SRSF1 ERP44 ZYX DECR1 STK38 DNM2 NOB1 GAPVD1 TIMELESS DGKZ CDSN ANKFY1 SEC24C IPO9 IFIT5 RPL18A SHPRH MRPS18C UFC1 SAP30BP LRRFIP1 RPL13 NUBP2 TUBB8 DOCK8 NHP2 APEH CTSG BLM PPT1 CSNK2B ASH2L STK3 AQR LYPLAL1 ABCF3 HMX3 NDUFA5 BRK1 CSTB UBR4 NSF MCM10 SDF2L1 ADAR SH3BGRL TRIP4 NR3C1 COMT TPM4 GPATCH8 ATP6V1H HSD17B12 MEIOB SUCLG1 CAND1 TXLNA USP8 TSLIG2 RANGAP1 SEC61B MAT2A SMARCA5 PITPNB CYFIP1 HNRNPF OTUB1 MICAL1 SF3A2 ATP5PD IPO5 NARS1 SCAF4 RRP12 MRPS15 LTV1 WASHC5 DNAJC21 PYGB ABHD14B CLTC SNX6 CTPS1 NTPCR PSMA5 RSBN1L SYNCRIP PMM2 HSD17B11 HNRNPH1 PGK1 CHN2 CSRP1 RNPS1 IPO7 PSPC1 UBE2V2 BCKDHB POLK SRSF11 PSMA1 RMI2 NANS POLR3D HEXB KARS1 TARBP2 PLD3 POLRMT RPS12 MRPL28 GRAMD4 CLTA NEIL2 PBXIP1 RAD9A TMA16 POLR1D SCCPDH EIF2B5 DPF2 SARNP GTPBP10 C8orf33 RBMS2 EXOC6 HNRNPH2 CLASP2 SNX9 SRPRA POLN ELOVL1 SUB1 MRPS2 YWHAE VPS28 TNS3 ACTR1B PPIE ALDOC DTWD2 EXOSC2 MRPL1 TRPT1 FLAD1 PICALM DBNL RCC1L PSAP ERAL1 WARS1 RPL34 KIF14 MSH2 DCTPP1 HAGH OXCT1 PABPC1 ANLN STAU2 SNRNP200 DKC1 HDAC1 ZNF423 HCLS1 TSPYL1 HDLBP GTF2A1 DDOST EXOSC9 CREB1 PPIL1 RPS11 UBQLN2 UBE3C LCP1 COX17 MYCBP2 COPZ1 RPL13A PDS5B MAX NAPA SURF4 SKIC8 ARMC6 MTDH TAOK3 ZW10 SEMG1 EIF4G1 RPS3 PHRF1 ATP1A1 RRP9 ETFB NUDT2 TPR UBE2M SPI1 TXNL1 H4C1 MCCC1 PLCB3 SPATA31G1 TPM3 DARS1 TXNDC12 OASL G3BP1 RRBP1 FRG1 PCMTD1 BCLAF1 OGFR DCD CSNK1A1 SNAP23 CCT5 SMARCAL1 NSRP1 STAU1 GPD2 AP1M1 PNKP PTCD3 EIF4A1 DAD1 POLG ARHGAP1 EIF3G PDCD5 GLCCI1 RECQL4 BMS1 EPHX2 KIF15 TCEA1 DNAJA3 BCCIP IFIT1 KPLCE NOA1 DCAF7 COMMD2 CWC27 DPP3 DNTTIP1 AMPD2 C3 MRPL19 JUP BANF1 RPL9 PGLS DEK ACAT1 SNW1 BTBD7 NDUFS1 AKR1B1 AK1 CAPZA1 MUTYH IDH3G CMTR1 HNRNPK IFT25 RPL32 EIF4EBP1 EGFL7 POU2F1 CTBP1 SERBP1 TRMT112 DIS3 CMAS SRBD1 MRE11 DNMT1 PSD4 TRMT5 KPNA1 ATP6V1C1 KPNA2 RAF1 POLR1C CLP1 DDX55 MRPS34 P4HA1 MRPS18B NUP155 RBM14 APRT SNRPF FAM111B CNP TPD52L2 CASP3 RPL15 UFL1 MRPL41 CAP1 APOBEC3C BLVRA STX12 SKIC3 GMPPA GYG1 CARHSP1 GFPT1 MAN2B1 MAP7D1 PARP2 HADHA MRPL38 RARS1 CLIC1 STK26 MEF2D SKP1 PIP KIF5B TSLIG3B SFPQ ARHGDIA GSDMD EXOSC1 PTPN12 TAF4 TFB2M RUFY1 RPS9 EPS15L1 STRAP VAMP8 RBM28 HECTD3 HEXA CHKB RUVBL1 BARX1 DYNLT1 PDIA5 CLINT1 DIS3L2 ASS1 C12orf56 LSM12 PRDX4 ELL CYC1 TMED10 CHKA ACTL6A DHX15 PTPRK CAPRIN1 ACSL1 G3BP2 DNAJA1 NFATC2IP RBM15 GOLGA2 U2AF1 PSMB2 MAPK1IP1L DNPEP LUC7L SRP14 TKT PARD6G PRPF4 UPF1 NSA2 DR1 LGALS7 HSF1 IMPDH2 CKAP5 SHMT2 RAD21 SLC25A3 AP1G1 ATF6 ARHGEF6 GAA NPEPPS KIAA1328 STEEP1 TMEM33 N4BP2L2 YWHAZ LARP4B DMRT3 VDAC1 PEX11B MRPS21 CLK3 ANK3 SFN NOP14 ATP5F1B RPS18 TNFAIP2 ACTN1 TRIR LDHB HMGN1 ATP5MK COQ5 PTBP1 MRPL24 RPS5 HSP90AB1 RPL21 BAG3 TGM3 PPA2 CCAR2 SEC22B WDR5 RPL35A HLTF SEC24B DAZAP1 ZC3HAV1 TXN TMSB10 SERPINB12 MRPL22 CCT4 PPP2R5D LUC7L3 TNRC6B CPNE3 IPO11 PCBP2 TTN STT3A PTPN6 MYDGF MTERF3 GSTM3 ELOC VDAC3 RPF2 MRPL54 HADHB LLPH APTX ANGEL2 DHRS7 SNAPIN SLC25A1 TPT1 MAP4K2 CCDC106 EPRS1 COX4I1 PPIH PSMD2 SRPK2 DNM1L ABHD10 EIF6 ACACB RPS19 ISY1 CALM1 RBM3 TRMT2A OCRL NOC4L NEMF RNASEH2B EEF1A2 AAAS EIF3L PSMB7 ACLY RTTN CCT7 EIF4ENIF1 HSPA1L TSEN2 ATP6V0A2 PRKRA RPL24 ATXN2L MRPL20 FIP1L1 GATD3 YWHAH NIT1 SMU1 BRAP XPOT CRABP1 GEMIN2 NCAPD2 PKNOX1 POLR3A NTHL1 RPUSD4 GTF2A2 COXFA4 CANX NOM1 VARS1 MPHOSPH10 LSM3 CTSZ BTK PSMB1 DUT HARS1 ARGLU1 RNASEH2C PTPN11 SWAP70 RPL29 MRPL9 ZNF385A EFTUD2 TOP3A NELFA PIH1D1 FAM120B HNRNPA2B1 FKBP4 ADARB1 GLO1 IK RNASEH1 RNF31 CNOT11 RAI14 MRPL47 MCM2 EIF1 ANGEL1 TIMM44 RIOK2 SMNDC1 CBR1 HNRNPR INCENP RBM27 EPS8L2 THUMPD2 ENOX2 NDUFV2 CLTB API5 PPP2R2A SLAIN2 QRICH1 ABR CHMP5 ARID1A PSMB9 GAMT TPK1 SNU13 EIF2S2 HMGA1 CMC1 XPO7 COQ8A H3-3A MRPL13 CUL1 PTGR2 MRPL45 FAM32A NSUN4 RSRC1 ALG5 RDH13 CELF2 MRPL15 FASN MCM4 XRCC1 RNASEH2A AKAP8L NF2 PABPN1 GSTP1 ANXA7 GTPBP4 PSMC4 DDB1 XRN2 ZNF574 ILF3 MRPS31 NUFIP2 SEPHS1 CCAR1 GLRX3 XRCC6 CBL GPX1 HOXB4 AHNAK RPL4 HDAC2 RPS20 THOP1 TMA7 TYK2 POLD1 KPNB1 LSM6 MRPS26 S100A9 MT-ATP6 RPN1 ESYT2 PMVK EIF5 RUVBL2 ACACA TYMS LAMP1 TRIM28 RPL22 DOCK10 MRPL12 POLB ACTG1 VIL1 ALDH1L2 SF3B6 LAPTM5 PLD4 PPIA SND1 RPS27 HBB MTNAP1 IFIT2 GET4 C8orf88 GTF2F2 PGAM1 KDM4A MTM1 LYST IARS1 EDC4 TCOF1 CTCF MRPL43 DNAJC9 PSMD13 GCC2 TCERG1 PTDSS1 DEF6 EIF3H PGRMC1 HSPE1 EIF2AK2 SF3A3 HSPD1 INF2 LONP1 HS1BP3 LIG3 GLMN TSPAN10 MRPL39 BRI3BP DRG1 ELOB PYCARD AGPS RPL35 IQGAP1 GET3 CHAF1B S100A8 PARP4 PAXX RAB11FIP1 RBMS1 SNX2 STING1 NOLC1 DARS2 MRPS27 CDK6 PTPN1 CLPX ABCF2 PIK3R4 U2SURP PRIM1 CAPZB IFI27 LRRC57 ATP5PF STMN2 MSH6 PARP12 SPG21 SYNE1 LIG4 COL18A1 RPS6 AAK1 TIMM13 PKM PNPO TAP1 RAB18 MARCKSL1 VASP FLII CPSF7 SBK2 S100A4 ETFA PSMD3 SNRPD1 HMG20B ATOX1 BCKDK PHB2 PRCP JUNB MPP1 PYCR2 COPB1 ENSA EZR NIPSNAP2 PDCD11 STAT1 ARHGAP4 SRP72 RAD23B MLX TARDBP CDK13 PDCD6 MGMT RRP1B ARPC1B SHANK1 POR NAF1 ATL3 CNOT9 CLEC11A NIBAN2 UBE2I COPA MX2 HTT ZNF93 TK1 GALT ECM1 MOV10 ZC3H14 PRPF38B SF1 CHI3L1 CCDC125 SRP54 NOP58 ABCD3 WIPF1 STAT3 ANXA4 STAM DDX42 GCN1 SREK1 UBR5 FKBP8 NAP1L4 CCDC180 PLK1 TSN LRPPRC KPNA4 PCMT1 CORO1B SAMHD1 DCAF1 LRRC59 SNRPC DNAJC1 CC2D1A NCBP1 BRD3 H3C15 RRS1 CLU PSME3 BAZ1A SNX1 MDH2 ACTBL2 LIPA DHX8 OXSR1 LARP7 ANXA1 ABRACL NEK9 LGALS1 ECHDC1 HSPG2 MRPL46 PSMD6 SART3 ARHGEF1 RBBP4 PRDX6 ACAT2 HNRNPUL1 RPL7L1 CSDE1 OGFOD1 EEF1B2 APOD TFE3 HNRNPL RPRD1A WBP11 TNPO1 TRIM21 BYSL ADSS2 ARPC2 POLR3G SEC23B NDUFAB1 CES1 DDX24 TBL2 SMC3 UBXN4 SMN1 GRK2 RDX PPP1R14B NAP1L1 RANBP1 B4GALNT1 SNRPA FASTKD2 SMARCA4 ME2 BIRC6 SRGN TIAL1 PUF60 FARSA ZC3H4 EIF2B2 HK1 ERH TEFM DAP3 OTUD6B DHX30 GANAB CCT2 MKI67 PATL1 LSM14B SF3B1 STIM1 MRPL30 RFC5 ASPH ARL1 PCCB LSM1 PDIA3 HNRNPDL DDX6 ACOX1 YBX1 GGCT MTHFD2 STIP1 RTRAF RPL30 FXR1 TRAP1 DENND3 CACTIN SRRT ZNF691 RAD51C RASAL2 PFKP MCAT MTHFD1 CPNE1 PRIM2 GBP1 GCLM DNAJC3 SMAP2 DHX9 FAR2 EIF4A3 TREX1 LARS1 PDCD2 SCRIB PSME2 MIF MRPL57 OAS3 PYM1 MRPS7 BCAS2 EMG1 SRRM1 HSPA4 TSR1 PCMTD2 SRSF10 RASGRP2 MRPL27 CWC22 GDI2 MTREX ACO2 ARF4 HDGFL2 PRPF19 PKN1 SUPT16H UPF3B PARK7 ARPC3 TARS1 APBB1IP YARS1 SS18 GSTO1 RPS29 PTPRC RPL18 WASF2 NUTF2 COPS2 EIF3B ECI1 WRN PRKDC MPG PGM2 TRUB2 TAGLN2 ANPEP TAOK1 ACTR2 HNRNPU STMN1 XRCC4 SLBP MID1IP1 TAOK2 EPS15 STK10 RPA3 RPS7 XTBD1 RPS4Y1 CDC20 ACTN4 TNRC6A ATXN2 SLC67A1 DOCK2 NELFCD EIF3F CCDC32 ARID1B BCL7B USP39 GMFG PAIP2 SUGP2 EI24 SEC24D CASP1 VRK1 RPS14 GSR RPL26L1 KCNAB2 AARS1 PPA1 PA2G4 SEC61A1 RAB7A PDS5A PSMA6 DDX17 RAN SMARCD2 CFL1 RCN2 NAXE PSMB3 AP3B1 MTPN RGS10 HMGB2 IDH1 CGNL1 RPS15 UBXN1 COX6C TSNAX BRIX1 CAPN1 PRPF3 PUM3 RPS3A NUDT21 ATAD3A EIF4B PBX2 PPP6C MYO9B CLASRP CLYBL CACYBP TBCA FH AKAP17A LRRC40 USP7 MORC2 EXOC4 SLC25A5 FAM120A EIF4E2 HSPA14 TBCB POLR3C RPS21 PRRC2C RPL12 AGO2 SMARCC2 ACOT9 TMT1B CPSF1 RALY ABI1 USP9X PNP ATP6V1G1 EEF2 TECR NAA15 ATP5PB KNTC1 KIFC1 LGALS8 DNAJC13 VAV1 WAS ARG1 PCBP1 SCAF11 SNRPB2 RBM7 YBX3 PDCD6IP EIF3I MYADM GOT1 TOP2A PDIA6 EIF3A GART DNAJC10 PYGL MCM7 VAC14 RNPEP HSP90AA1 NUDT1 MAP4K4 MRPL48 U2AF2 BCL7A APMAP GAS6 GSN A2M UGP2 NRDC DNAJA4 RPA2 SETDB1 TMED9 RPL31 KIF2C EEF1G POLDIP2 PRDX3 EIF4G2 LSM2 MARK2 ACSF3 LDAH IGF2BP2 IMPA1 ESYT1 TTLL12 DNAJC8 PARP1 RTCB MRPL44 NCF4 NELFE ECH1 RPE IGF2R MLXIP CUL4A GSS ZBTB11 NCOA6 HSPA8 ABHD12 MANF ERF EIF3J DBR1 GNB1 SMARCE1 TALDO1 RBM34 OGA NUDT16L1 DDX27 DIAPH1 NRF1 SSBP1 SPTBN1 SMARCC1 ATP5F1C PSMB8 TPP2 BOP1 RPL3 EPHX1 EXOSC7 DUSP3 XPO1 DTX3L PSMA2 TRIM25 DDX46 FDPS FARSB AP3M1 POLR3F FAR1 KRT18 PARP9 DDX1 MRPS9 FAM76B EPB41L2 PSMA4 NR2C2 GRPEL1 HRH4 PRDM10 CWF19L1 ZCCHC8 SH2D3C PCYOX1 PBX3 CDO1 DHX58 RPL7 DICER1 SYAP1 ZC3H15 DDX60 MYL6 PRSS12 TUBB6 PHAX PEBP1 CPT1A DDX20 ALX1 PSAT1 GIGYF2 ELAVL1 TBC1D5 SNRPD3 PSME3IP1 PCBP3 YWHAG S100P SRP9 ZNF346 ZPR1 PTGES3 SRSF3 USP24 ZNF207 LSM5 NUP62 DSC3 FKBP3 RIGI ZFR PHF6 AGO4 POLR1A EIF4EBP2 SAMD9 SRSF2 TRIM56 EWSR1 CORO7 DDX5 CYRIB EIF4E ALKBH2 SOD2 PHGDH POLQ PSMG1 KDM1A TFG POLG2 CCT8 NAA50 NAGA IREB2 PFDN6 AKR1A1 VPS11 PFN1 CGGBP1 TWF2 RTN3 RPN2 PURA AIFM1 PAAF1 RACK1 SF3B2 FABP5 GOLGA3 ACOT7 SF3B5 HBS1L RPS28 POLR3E PCM1 RPS13 TCHH MMS19 RAB3GAP2 COG3 NOP56 CD70 LYPLA2 BCL7C NUDCD1 KYAT3 SEC16A RRP8 PSMD4 DDX28 UGGT1 SUMF2 ASF1B LARS2 EIF2S1 QDPR TUBA4A YKT6 ERI3 ZBTB7A MRPL49 RBM33 SLC16A3 GARRE1 AGO3 TFIP11 AK6 MCM6 SS18L1 RPS4X MPHOSPH6 SSRP1 TMPO CA2 CYCS NUDT16 ENY2 MRPS30 ANKZF1 IGF2BP3 NT5DC1 CD2AP VAPA DDX18 FHOD1 AACS RBM17 PSMC5 C1QBP MCM3 NUSAP1 CSE1L SART1 SRP68 ANP32A PGAM5 ZDBF2 SLC1A5 ZCCHC3 ARFIP1 NAPRT MRPL3 RAB10 MCRIP1 SUGT1 SHOC2 ARFGEF1 CAD CNOT1 SRSF5 MYCBP NSUN5 DMD TFEB ISG15 DDX3Y NUCB2 GNAI3 RPL23A GOSR2 LMNA USP14 RFC1 NFX1 PLOD3 TOE1 NCKAP1L GAK MUS81 MYO18A PAICS VRK2 DACH1 BTF3 RPL10 CFAP20 NKAP CDV3 SERF2 SH3BGRL3 GBE1 SF3B4 S100A6 CUL3 TMOD3 HSPB1 ZC3H7B MCCC2 RPL38 EIF3K MVP XRCC5 EDEM3 VCP GBF1 CPT2 ZNF316 TMCO1 NAT10 RPS16 PPIL4 OLA1 PUS7 HSD17B4 MRPL37 CDK5 XPA CAPN2 RAMAC CHMP7 RPL5 RPS25 POLR2E EXOSC3 ANXA11 PCNA RCOR1 OGT POLR3K NPM1 ALDH6A1 RSL1D1 TUBB4B FBH1 OSBPL5 IGSF10 WDR17 TAF15 RNMT RPL8 MRPL53 EHD1 ASF1A RPS27L ELF1 FUBP1 UBAP2 RET IRS2 HMX1 MRPL17 PPIB GTF2I HBA1 CD63 TAF1C SNX8 TMX1 DSP SQOR CUX1 UQCRC2 PRDX5 ATP5PO PRDX2 TTF1 DCK CILK1 RPL7A DPM1 EFHD2 SPOUT1 CALU CCT3 HMGB3 EIF3D GTF2B PIK3AP1 PSMC6 ARHGAP45 GMPS ASCC1 BCAP31 SNRPE SAFB CARS1 UGDH HNRNPAB HDGF GLS AP2M1 TTF2 NGRN LTA4H POLR2H CSTF3 DDX21 SON MRPS14 NUS1 SYPL1 RAB13 BAG2 RO60 BABAM2 ALKBH5 SNRPD2 CHD4 VCL ADSL AP3D1 OAT HSPA4L POLR3B CDC42 IFIT3 TLN1 NOP10 DHX37 RPL17 PURB RFC4 SEMG2 FUS WDR1 TPP1 HMMR ATP6AP2 RBM25 MRPL14 LBR SBSN DNAH17 MAGEB2 PHPT1 EIF2B3 METTL17 SRPRB HMCES IMPDH1 MRPS16 CLPB CEP170 FOSL2 SF3A1 AGO1 HSD11B1 MACROH2A1 UBE2O NUCLEOLIN SRSF7 ESD ZMPSTE24 SEC61G APEX1 PPP2R1A CDKN2C EXO1 PSMC3 RBM39 THUMPD1 IDH2 DDX39B GDI1 GAPDH SMARCB1 PMPCB KTN1 HOMER3 LGALS9 VRK3 CALR GPS1 ZBTB17 YTHDF1 WDR12 CDK1 ALDH18A1 CS PRRC2A POLR3H MATR3 RANBP2 NASP MRPS5 RAP1GDS1 CKS1B CALML5 MOGS PLAA SH3KBP1 NXF1 TFB1M TNRC6C PREB RBM26 ZFP36L2 HAL SEC31A PYHIN1 VPS13C TUBGCP2 RNASEL MKRN2 TDP1 YWHAB EXOC2 DDX3X EIF3E RB1 PRSS3 MAPRE1 PTER ALDOA COPE AARS2 GRK6 NUP98 USO1 PES1 CETN2 RNF213 EXOSC4 DOK3 S100A7 PLCG2 HELZ2 NONO DSC1 MAP1S PDIA4 IFI16 EIF4A2 OTUD4 PAIP1 CHERP MORF4L2 CDC40 ZBTB14 COLGALT1 EXOSC8
Column: 41467_2021_27192_MOESM5_ESM.xlsx-THP-1-Unnamed_2
Caption: Using these 11 bait and 6 control NAs, we performed **2**  Supplementary Data 2

Genes (100): TMEM120A MYO1C PIH1D1 ABCG1 MAP2K1 HSPB1 DDOST CIAO2B MAP2K5 LRRC58 MDH2 ARL2 MRPL12 DARS2 BDH1 MYO1E HSPB6 DYM EIF2B1 TBXAS1 LRRIQ1 MYO1A HSD17B6 CAMKV CYP3A5 MYO1D CRYL1 ABCF1 DOCK10 MYO1G DESI1 FTH1 RDH11 RDH13 HSD11B2 CRYAB FTHL17 BDH2 SLC25A11 PDK3 DECR2 HSD17B14 GSPT1 CAMK4 CAMK1D PES1 RDH12 SDR9C7 MAP2K2 PDK2 CAMK1G TMEM120B PXK HSD17B2 DHRS9 ALDH4A1 PSKH2 DOCK11 ABCF3 CYP3A7-CYP3A51P AGK RPL37 PSKH1 PDK1 RDH5 GSPT2 DOCK9 PDK4 HSD17B1 SNRPA SNRPB2 CYP3A4 MYO1F RDH14 P4HTM CYP3A43 CAMK1 DNAAF2 PPP1R7 UQCRFS1 TIMM23 MYO1B HSPB9 HCCS FTMT HSPB8 SSR4 ABCE1 TIMM23B RDH16 ARL3 HSPB2 HSPB7 PNCK P4HA1 ABCG4 CRYAA GCDH DHRS12 P4HA2
Column: 41467_2021_27192_MOESM12_ESM.xlsx-25oA-Human_Symbol
Caption: Ortholog Prediction Tool (DIOPT)51. Comparison of all enriched proteins, independent of bait specificity, identified **9**  Supplementary Data 9

Genes (6): EIF4E EIF4EBP2 EIF4EBP3 NCBP1 EIF4EBP1 EIF4E1B
Column: 41467_2021_27192_MOESM12_ESM.xlsx-dsCAP0-Human_Symbol
Caption: Ortholog Prediction Tool (DIOPT)51. Comparison of all enriched proteins, independent of bait specificity, identified **9**  Supplementary Data 9

Genes (5): CLVS1 RLBP1 TTPAL TTPA CLVS2
Column: 41467_2021_27192_MOESM12_ESM.xlsx-dsPPP-Human_Symbol
Caption: Ortholog Prediction Tool (DIOPT)51. Comparison of all enriched proteins, independent of bait specificity, identified **9**  Supplementary Data 9

Genes (147): AKR1C1 XRN2 ATP6V1B1 RBMS1 ELAVL3 ANXA8L1 PGK1 FABP3 RBP2 PPP2R1A AKR1B1 NT5C2 AKR1D1 HNRNPA3 CASP7 HNRNPA0 PPA2 U2AF2 YWHAB RAB8B RBMS3 PDIA2 CRABP2 AKR1C3 YWHAG SPTBN2 CASP3 LRPPRC RAB13 HNRNPA1 YWHAQ AKR1C4 CDNF RAB8A ATP5IF1 EIF4E1B ERP27 NT5DC4 XRN1 CYP3A43 SFN RBP7 UBA6 BTF3 PPA1 PA2G4 HSPH1 YWHAH NCBP2L YWHAZ YWHAE AKR1C2 ANXA9 GSTT1 PMP2 EIF4ENIF1 EIF5A PABPC1L EIF4E P4HB FABP12 FABP9 EIF5AL1 PDIA6 MSI2 CALR3 CFLAR CALU AKR1B10 ATP6V1B2 SPTBN4 HSPA4 AKR1E2 RCN1 RBP5 SND1 PABPC1 CMTR1 YBX1 EIF4EBP3 TBXAS1 CYP3A5 PABPC3 GEMIN5 UBA7 FABP1 DNAJC10 CALR ANXA13 TDRD3 ANXA6 EIF5A2 ELAVL1 BTF3L4 TPT1 ELAVL4 CYP3A4 RPN2 NCBP2 FABP7 PDILT CYP3A7-CYP3A51P PRKCSH HNRNPA2B1 ANXA5 NDUFAB1 HSPA4L HNRNPA1L2 UBA1 CASP6 GSTT2 TIAL1 YBX2 GSTT2B ETHE1 RBMS2 SPTB ANXA1 EIF4EBP1 RCN3 AKR1A1 MSI1 TIA1 DAZAP1 ELAVL2 EIF4EBP2 MANF ANXA7 NCBP1 FABP4 AKR1B15 FABP5 CRABP1 RBP1 MDH2 SPTBN1 PGK2 NVL FABP6 ANXA2 PDIA3 ANXA8 ANXA3 YBX3 RAB10 PPP2R1B PDIA4
Column: 41467_2021_27192_MOESM12_ESM.xlsx-ssCAP1-Human_Symbol
Caption: Ortholog Prediction Tool (DIOPT)51. Comparison of all enriched proteins, independent of bait specificity, identified **9**  Supplementary Data 9

Genes (50): XRN1 PAN3 EIF4EBP1 ELAVL3 KIF2A HNRNPA2B1 YBX1 MPP7 EIF4E MPP4 HNRNPA3 EIF4EBP3 KIF2B HNRNPA1 RBMS1 MSI1 NCBP1 KIF2C ELAVL2 RBMS3 CYP3A7-CYP3A51P CMTR1 MPP3 EIF4EBP2 GEMIN5 U2AF2 CYP3A5 KIF24 NCBP2L HNRNPA1L2 RPL17-C18orf32 ACADS RPN2 YBX3 RPL17 TBXAS1 HNRNPA0 MSI2 DAZAP1 PRKCSH EIF4E1B CYP3A4 ETHE1 YBX2 XRN2 RBMS2 NCBP2 CYP3A43 ELAVL4 ELAVL1
Column: 41467_2021_27192_MOESM12_ESM.xlsx-ssCAP0-Human_Symbol
Caption: Ortholog Prediction Tool (DIOPT)51. Comparison of all enriched proteins, independent of bait specificity, identified **9**  Supplementary Data 9

Genes (42): NKRF MSI2 RAB10 DHX15 DQX1 CMTR1 KIF2C NCBP2L HNRNPA1 MSI1 KIF2A MPP7 ELAVL1 HNRNPA3 HNRNPA1L2 HNRNPA0 NCBP1 RBMS1 CDA RBMS2 ETHE1 HNRNPA2B1 MPP4 KIF2B RAB8A DAZAP1 CDKN2AIP ELAVL4 U2AF2 RNMT KIF24 RAB8B XRN2 NCBP2 RBMS3 RAB13 ELAVL2 DHX32 ELAVL3 XTBD1 XRN1 MPP3
Column: 41467_2021_27192_MOESM12_ESM.xlsx-ssCAP-Human_Symbol
Caption: Ortholog Prediction Tool (DIOPT)51. Comparison of all enriched proteins, independent of bait specificity, identified **9**  Supplementary Data 9

Genes (59): MTHFSD MAP1A ETHE1 HNRNPA0 DDX10 CLVS1 ATP5PD ATP5MGL KHSRP ELAVL1 ELAVL2 HNRNPA1L2 XRN2 ABCE1 TTPAL SSB KIF2B APTX ATP5PF TTPA MSI2 LLPH CLVS2 DDX54 KIF2C CMTR1 UPF1 CDA FUBP1 ELAVL3 ATP5F1A KIFC1 NVL PABPC1 DAZAP1 KIFC2 RBMS1 HNRNPA1 KIF2A PABPC1L FUBP3 RBMS2 KIF24 MAP1B DDX46 KIFC3 XRN1 ELAVL4 RPN2 PABPC3 NT5DC4 NT5C2 HNRNPA2B1 HNRNPA3 ATP5PB MSI1 ATP5MG RBMS3 MAP1S
Column: 41467_2021_27192_MOESM12_ESM.xlsx-ssPPP-Human_Symbol
Caption: Ortholog Prediction Tool (DIOPT)51. Comparison of all enriched proteins, independent of bait specificity, identified **9**  Supplementary Data 9

Genes (10): NOLC1 CDA TMA7 FAHD2A UFM1 IGF2BP1 FAHD2B IGF2BP2 PIN4 IGF2BP3
Column: 41467_2021_27192_MOESM12_ESM.xlsx-RNAISD-Human_Symbol
Caption: Ortholog Prediction Tool (DIOPT)51. Comparison of all enriched proteins, independent of bait specificity, identified **9**  Supplementary Data 9

Genes (170): KIF11 FOSL2 TTF2 GATA4 RFC3 RFC5 SLC25A3 ATP5MK STK10 H1-4 H1-5 SYNE1 TWNK XRN1 BANF1 NAT10 FEN1 RARS1 POLR2A SREBF2 H1-6 POLR2E EPB41L3 POLE RFC1 TRAM1 CPSF7 TFAP4 FOSB DBT EPB41L2 MEF2A H1-0 CREBL2 JUNB GLYR1 EPB41 AAR2 WRN TAOK1 RSL1D1 TAF1 CHD8 BATF3 MEF2D DTYMK AIMP1 TET2 CYCS NOP2 POLR1A JUND FOS BTF3L4 PHF20L1 SYNE3 CLMN GATA1 TRPS1 PIN4 TDG XTBD1 VPS26B TMEM214 CDKN2AIP MLXIP POLR1E NKRF ZC3H15 APEX1 JUN EPRS1 KIF27 SREBF1 TOP1MT HCFC1 POLR3H GATA3 TRAM1L1 MLXIPL XRN2 GATA5 RECQL5 ZNF800 TOP2A EEF1E1 MEF2C CREB1 TAF1B CREM POLR1B BATF2 LIG3 VRK1 BORCS8-MEF2B TET1 ATF1 CHD6 SLK EPB41L1 HMGB3 TAOK2 LONP1 VPS26A RFC4 CHD2 TAOK3 MRRF MSI2 MEF2B BATF POLR2H CPSF6 MLX POLR3A POLR1C POLG DNAJC9 SYNE2 DYNLT1 KIF4B LONP2 NOLC1 TOP1 BANF2 POLG2 FOSL1 KIF4A TRAM2 TMA7 DYNLT3 H1-3 TAF1L CHD1 GATA2 RECQL POLR3B HMG20B CHD9 TLK1 POLR3F H1-8 HCFC2 CHD7 RFC2 XRCC6 HMCES BTF3 HLTF IARS1 VRK2 APEX2 HMG20A TOP2B TLK2 MRPL40 GATA6 HMGB2 POLR2B VRK3 SRBD1 RARS2 TET3 PHF20 H1-2 PHF14 H1-10 RRBP1 H1-1 DARS1
Column: 41467_2021_27192_MOESM12_ESM.xlsx-dsISD-Human_Symbol
Caption: Ortholog Prediction Tool (DIOPT)51. Comparison of all enriched proteins, independent of bait specificity, identified **9**  Supplementary Data 9

Genes (71): MRPL4 CPEB2 HNRNPAB CPEB4 HNRNPM PATL2 MAPK1 PABPC1L HNRNPDL TIAL1 HNRNPF EHD3 UBAP2 RAP1GDS1 TRIM3 HNRNPH2 LSM4 KHDRBS3 KHDRBS1 TIA1 PATL1 HNRNPH3 TEX2 KHDRBS2 DDX17 ADAR UBAP2L DHX30 HSPD1 RACK1 EHD1 FASTKD2 PAIP1 CPEB3 MRPS30 BCL2L2 MAPK7 FASTKD4 DLST RPL35 DHX29 ZC3H14 NUCLEOLIN ADARB1 DICER1 PABPN1 PABPC1 MAPK4 LARS1 MAPK6 AP2A1 DHX36 GRSF1 PABPN1L TSN DDX5 MAPK3 HNRNPD ADARB2 MYEF2 DHX57 TSNAX EHD2 EHD4 LSM3 LSM1 PABPC3 BCL2L2-PABPN1 HNRNPH1 AP2A2 MRPL12
Column: 41467_2021_27192_MOESM12_ESM.xlsx-PAU-Human_Symbol
Caption: Ortholog Prediction Tool (DIOPT)51. Comparison of all enriched proteins, independent of bait specificity, identified **9**  Supplementary Data 9

Paper: PMC8636641 (part 1 of 3)
